Paper: PMC7604493
Gene lists read by software from the paper's tables and supplementary files (Rummagene). Names were converted to human gene symbols, whatever the organism studied; row order is not kept.

Column: Table_5.XLSX-TableS5a_DMG_CCGG-TableS5a_Differentially_methylated_CCGG_genes_between_the_SA_and_CL_groups
Caption: methylation variations. A total of 363 CmCGG DMGs and 301 CmCWGG DMGs were obtained (**Supplementary Table S5**)  Click here for additional data file
Genes (219): ZNF579, NKG7, COPZ2, BZW1, GUK1, IRX2, CCDC106, MTA2, ZNF703, NIPAL4, SRSF10, TAL1, SP5, DCN, P2RY11, HSPB9, SEC63, HPCAL4, STAR, APRT, ZFP36L1, CLEC14A, MAFF, TCN1, CHCHD2, EIF6, LRRC26, CDC5L, OR6P1, KRTAP10-2, STARD4, BAG5, NRGN, DUSP8, HPGD, PTGR2, RASD1, GDF15, RTN4R, CXCR1, KIAA2013, STXBP3, ARHGDIB, TCF15, MOGS, NENF, RGS19, TMUB1, SF3B1, GJA9, EGR1, IRX5, TFAP2C, CCDC121, ZC3H12A, RBM18, IL17RC, CAPS, HOXA9, ENAM, PLEK, BLOC1S3, DND1, TUBB2A, GCGR, POLI, RPL3, PRSS57, TYSND1, EEF1E1, IREB2, MED4, SNX22, SP1, LTB, HUS1, SLAMF6, CDH13, UBE2K, NOB1, AHR, MROH5, PBLD, ALX1, VCPIP1, TMEM200C, SLC25A6, HHEX, CDC42EP5, ZSCAN25, FSBP, AURKC, CAVIN1, CALR, ZNHIT2, NUDT15, ARPC5, KRT15, DCAF13, GPR33, FCER1G, BHLHE23, TEX101, LYL1, DOK2, TSC22D4, CCN2, SREK1IP1, AS3MT, TEX30, MYL6, PEX19, UXT, EMX2, MMP14, HOXC8, GTF2H1, TMEM207, HSPB6, SLC29A1, EGR3, PIK3C2A, IL10, AASDHPPT, KANK3, SKIC8, MRPL36, QRFP, TNFRSF12A, S1PR5, CDC42, GATD1, FUCA2, CBX6, GPR12, SBK1, CNN3, ZNF354A, TXNDC12, NUPR1, IL6R, YTHDF3, DMAC2, HADHB, CAPN11, LRRTM2, NFKBIA, DNAAF3, MS4A2, SOWAHA, PIANP, LGALS7, SULT1A1, PDXP, DTX3, ASIC5, C1QL3, ETHE1, HOXA10, RPS21, RIPK3, DLX4, MEX3A, CKB, DBNDD2, ARL1, COMMD9, NMS, MEPCE, SP6, ECM2, ACADVL, TRIM14, SOX15, MEX3B, GEMIN5, TPRN, RASAL3, IMPDH2, CYP27B1, TGFB1, TOB1, MIEN1, COMTD1, TLE5, SLC68A1, XBP1, TES, MXRA8, HOXA5, PRSS53, CUTC, GPR4, FHIP2A, CCN1, COPS8, CNPY2, DUSP18, KRT23, RAB3A, ISL2, RIC8A, TOB2, RNF11, NASP, PEX11G, S100A2, HDAC10, LYZL4, TRAM1, ECSCR, RPSA, HOXC13, EMP1, DFFA, SLC16A11, LIN7B, ISLR2, CYP26A1

Column: Table_5.XLSX-TableS5B_DMG_CCWGG-TableS5b_Differentially_methylated_CCWGG_genes_between_the_SA_and_CL_groups
Caption: methylation variations. A total of 363 CmCGG DMGs and 301 CmCWGG DMGs were obtained (**Supplementary Table S5**)  Click here for additional data file
Genes (227): NCKIPSD, COG1, TRDN, HMG20A, LYL1, TUFT1, S100A2, FOXRED2, CADM1, PRR29, FNDC8, KCNMB1, IKZF4, PRKG2, DNAJC15, RDH13, GALK1, CNPY2, SIGLECL1, PYGM, TNFSF8, GPR143, HACD3, ZSWIM5, WFDC1, HDAC10, OGFOD2, TM6SF1, OGFR, DUSP14, LSMEM2, DNAJA2, TFPT, POLDIP3, FANCD2, SLCO1C1, G6PD, DCBLD2, MCFD2, FLT3LG, PRELID2, PTPN1, VSTM1, CLN8, SLC37A4, ABHD16A, DENND1C, ZYG11B, NRN1L, SCIMP, TEX30, SELPLG, GDF6, MDH1, FBXO25, ZNF319, IL3RA, ADAMTS20, B4GALT3, PLA2G1B, RASL11A, MAPK11, INO80D, SWSAP1, SPAG6, RNF149, HMCES, CD151, ZC3H12A, GJA9, MAP6, SKP2, MLYCD, TARS3, HSD17B3, SERPINB1, OSBPL6, GRIN1, GPR4, RABEP2, HMGCS2, APOB, ZNF565, SLC25A36, CORO1C, HSPB6, DHDDS, LINGO4, CYB561, OVOL2, TOR1AIP2, B3GNT5, TCAP, NLRP5, ARL5A, PTEN, LCK, GATA2, VEZF1, MKNK2, NRP2, GABRB3, NOL10, UBE2K, TRMT61A, ADORA1, IWS1, SIRT4, GPM6A, CBX7, DAG1, CCNT1, TMEM244, SLC12A5, THAP7, SMDT1, SLC5A5, ZBTB32, UTP14A, SNTB2, TNS2, EMX2, CCDC188, JAKMIP2, CD300LF, RAE1, EIF4EBP1, NIPAL2, TULP3, MTMR1, KL, SLC2A10, TPRN, ESRP2, YJU2, ZNF541, BARX2, ARSI, CEP120, SKOR1, NFE2L1, CBY1, ALG12, EEF1A2, AREL1, SAP130, HM13, LIN7A, IFNGR2, MEIS1, EDN3, TUSC3, TMEM154, P2RY11, GPAT2, TBKBP1, PI16, RBSN, ATXN7L3, SULT1A1, THAP8, BAG6, NLE1, ZBTB38, FAM227A, TRAF3IP2, CAPN3, TREML2, FAM181A, VGLL1, PGM1, ADA, CAVIN1, NUFIP1, MRPL36, GRK2, PTBP1, GATA6, MAP3K3, ZNF318, OLAH, MYO9A, PBRM1, CAPN11, CHD4, STT3B, LST1, GATD1, SYNJ2BP, PALMD, OVOL1, PRDM1, SLC25A43, EYA1, PRAP1, HSBP1L1, RTF2, SLFNL1, PDGFRL, FGF6, HYCC1, OTUD5, PMM1, GPR31, PIK3R2, GABBR1, SNX33, GLIPR2, ITGB7, DDB1, ARFGAP3, ERMP1, SLC25A10, ZNF106, TBC1D10C, DEF6, TNFRSF1B, BARX1, PRLH, B4GALT1, CSF1R, ERBB3, CCN1, SYTL1, TMEM45A, INSRR, DVL1

Column: Table_6.XLSX-Table_S6a_GOterms_CCGG_DMGs-Unnamed_6
Caption: while CmCWGG DMGs were significantly enriched in 460 GO terms (adjusted P-value < 0.05, **Supplementary Table S6**)  Click here for additional data file
Genes (73): MIEN1, DCN, ACADVL, EGR3, AURKC, ASIC5, LTB, PBLD, YTHDF3, GJA9, PLEK, ETHE1, NUPR1, HSPB6, S1PR5, CDC5L, TOB2, APRT, RGS19, RPS21, PTGR2, KANK3, ARHGDIB, CDC42EP5, MEPCE, SLAMF6, MAFF, CKB, PDXP, EIF6, TXNDC12, UBE2K, PEX19, MED4, ZNHIT2, GPR33, CAPN11, FCER1G, DNAAF3, DBNDD2, PRSS53, DOK2, UXT, LYZL4, CALR, FUCA2, HADHB, SLC25A6, QRFP, XBP1, ENAM, BAG5, CCN1, SKIC8, TCN1, IREB2, TPRN, EMP1, STAR, NOB1, NASP, CYP27B1, GUK1, TUBB2A, SRSF10, RPL3, BLOC1S3, MXRA8, HPGD, TGFB1, SNX22, ARPC5, IMPDH2
